Paper: PMC5940770 (part 28 of 49)
Gene lists read by software from the paper's tables and supplementary files (Rummagene). Names were converted to human gene symbols, whatever the organism studied; row order is not kept.

Column: 41598_2018_25357_MOESM4_ESM.xlsx-Pathway_database-Unnamed_198
Caption: we queried the induced DE genes in the MSigDB database32. Nine of the top 1**5**  Supplementary table 5
Genes (185): SHC2 MADD NFX1 MECR CHIA GPA33 RELA P2RX7 CACNA1A PDGFRB SNAI2 CXCL1 KGD4 TUBG1 RPA3 OR51M1 CLIP1 NMUR1 CCR6 XRCC4 INTS12 PIGA PVR HMGA2 FMR1 LCK HTR3A THBS3 GRM7 UBE2V2 MED19 RAD51 CNGA1 RPL27A RASSF1 NR3C1 TSSK6 PTP4A3 CHM MYCBPAP PRKACB DDX17 NR6A1 NFKBIE HDAC4 INTS11 DPF1 IGSF1 KCNN3 CLN6 LEPR TFR2 PTF1A OR4F17 HNF1A SLC9A3 GGCX COPG2 RPS19 FGF7 MED14 TNFRSF25 PLP2 CASR CNR1 CLIP2 MECP2 S1PR4 KRT18 UBE2C LTA CYCS PRNP HDAC3 MAPK1 GATA4 RPSA NGB TPO NOD2 CD79B MED30 STK38L RPL11 MTIF2 PRKD1 MET STIM1 SHROOM4 GALR1 NFYB VEGFC GCH1 GYG2 MST1R PAX6 TRIM37 FOXN1 RHOG ENO1 TAP2 EI24 ZNF23 ICAM4 COG3 DAXX PELI2 UBA52 SLC12A4 CD72 VAPA VPS26A SCN1B SMARCC1 POLD2 KIF25 GNG4 MED13 NACA PIAS1 RHOC EID2 SOCS1 PPP2R1A SLC6A11 LAMA3 GADD45A LSR ATOX1 TRPC6 CD96 BCAP31 HDGF TRIM23 NR5A1 IFNA17 PPP1R7 SCIN ZNF675 SCNN1G FST ULK1 HOMER2 GABRA1 PLA2G3 ITGB2 DCTN3 GCGR PML CTNNBIP1 FYB1 IFNA4 EGF PRKAR1B TBP NEURL1 NF2 SMARCA1 TPR DPYSL4 SERPINA5 TNFAIP3 RPS27 PPARD NLRC4 SQSTM1 MMP9 HMGCS1 HOXC5 SMPD4 HDAC1 FUBP1 MAP3K2 NDE1 ELL3 HLA-DRB3 BNIP3 GLRB CIB1 MTOR TCF4 DOCK1 ZNF148 TFDP1 NLRP1

Column: 41598_2018_25357_MOESM4_ESM.xlsx-Pathway_database-Unnamed_199
Caption: we queried the induced DE genes in the MSigDB database32. Nine of the top 1**5**  Supplementary table 5
Genes (184): CACNA1B CIDEA SIRT2 SECTM1 IFNA2 ADGRF1 RTP3 MYO15A SEC61B TTN MUSK PIGB THY1 MAP3K3 SNW1 EIF2AK1 GABPB2 PELI3 GALR2 NFKBIL1 RHOD COPZ1 UBE2W PNPLA8 GLRX2 MAP2K1 FURIN STUB1 CLPX PRKAR2A CHIT1 LST1 ELP1 GATA6 GAD1 HTR3B PRKAG1 INTS2 TFDP2 ZNF230 SNX17 GNAO1 VTN PPARGC1A CCR7 REN STK4 ENPP7 VPS28 TRAK1 RND2 MINK1 SFRP4 HACD1 SLC6A12 SMARCC2 TUBGCP2 THBS4 MED17 FOXC1 DDX20 QSOX1 CNR2 DOP1A HMGCS2 ELOB NEK11 NRBP1 CXCL10 NOP58 LAMA4 EIF2B1 NMUR2 MED20 HSF1 MGST3 CHRM1 UBE2D1 DAZ1 NTSR1 MED1 RPS28 CNPY2 PDPN MED14 RPA4 NIM1K KIF2C PPP1R8 RPL6 KRT19 GADD45B TNFRSF8 TGFB1 NLRP2 GABRA2 DPF2 VRK1 RB1 POLD3 OR51Q1 MADD CRIPTO GCH1 RPS2 STT3A DAD1 UBE3A PAX7 HOMER3 NSDHL HDAC5 BCAR1 FGFBP1 CD74 VAPB JAG2 DCTN4 RCN1 HDAC3 CTNS GYPA MTIF3 RANBP9 TRPC7 BNIP3L KCNN4 HPX TRIM63 SHC3 SOD1 ATP1A2 SMARCA5 OR4F3 MSH2 EGFR SCN2A MED4 GCHFR NFYC HIP1 FOXO3 SLC9A1 TNFRSF10B SLC12A7 HLA-DRB4 PLA2G4A COG7 CLN3 MAGED1 LIF NANP PRKD3 GNG5 TSHB PSEN1 MAPK14 ZNF157 NLRP3 SLC9A5 PPP2R1B HMGB1 CBL TRNT1 VPS26B MSRB2 IFNA5 ELP2 PDGFRL DPYSL5 HNF1B CD81 CPSF6 NLRC4 TFIP11 XRCC6 RPL28 ICOS NEUROD2 GRM8 CLIP2 MXD4 LDLRAP1 PIAS3

Column: 41598_2018_25357_MOESM4_ESM.xlsx-Pathway_database-Unnamed_200
Caption: we queried the induced DE genes in the MSigDB database32. Nine of the top 1**5**  Supplementary table 5
Genes (183): CLN5 SPG21 CD99 MED12 GATAD2A SLC6A14 RHOG SLC9A6 MSRB3 HSD11B1 NNT HRH1 TNFRSF9 RPL29 RPS29 RPS20 MYO1A MED21 SMARCD1 CHM TUBA4A SUPT4H1 NPC1 NEUROG1 CLN3 SMC3 GLYCTK PIGC RPAIN NEK2 DRD2 ORC5 DCTN5 NIN PSEN2 SNX6 UBE4A SPI1 MED16 KCNQ1 SMPD2 GNG7 BNIPL HIPK3 CD79B MXI1 PAX8 PDK1 GCK PPP2R5D UTS2 OR51S1 THRAP3 TWF2 HDAC7 LY6H GRP PTPN1 RBP4 MVK CACNA1C CORO1C IKBKB SHH MALT1 NLRP12 FSCN1 CEP43 TIMM10 NPB GNAS EIF2AK3 ATP23 PRKCB NTSR2 ZNF174 RBBP5 LAMB1 TNFRSF1A TRIM9 NLRP3 EP300 KIF3A DAZL GABPB2 GAL3ST1 PIR CNR1 VPS28 PPT1 PPIH TRAM1 DOP1B ELOA IFNA6 CNTN2 TGFBR1 TFEC TIMM17A HTR6 SOS1 STT3B VRK2 IFNA21 VPS37A EPC1 MAPK1 TUBGCP5 HTRA1 PRKX RCN2 EIF2B2 GCHFR CYFIP1 HLA-DRB5 ICOSLG DBT KAT6A RGS3 HIP1 REPS2 SEC11A PIAS1 PPP2R1A SEMA3C MKNK1 TMPRSS3 CD82 RND3 MIOX GABRA3 NHP2 HNF4A ME1 ATP1A3 HSF2 POMGNT1 CCR8 TFAP2B CERT1 CSF2RB PRKAR2B DDX23 MED6 EIF2AK2 ZNF234 COG2 MED20 SLC12A9 PLA2G4B INTS3 ELP3 NLRX1 NDST1 MAP3K6 MTRF1 RTP4 LIFR CUL7 GALR3 KRT2 SCN2B UBE2Z MSH3 SMARCAL1 LPAR2 DYRK1B MAGED1 SERINC1 CHRM3 BCL10 TST FOXO4 GATA1 VWF POLD4 PKD2 CIRSR GYS2 NSMAF UBE2D2 GADD45G CBLC

Column: 41598_2018_25357_MOESM4_ESM.xlsx-Pathway_database-Unnamed_201
Caption: we queried the induced DE genes in the MSigDB database32. Nine of the top 1**5**  Supplementary table 5
Genes (185): CD83 TIMM13 MSTO1 NOX1 SEH1L VPS35 KIF3B NR4A3 SLC9A7 EPAS1 VPS4A SRSF10 DCTN6 GCK ERC1 BPHL CCR9 DDX39A ELMO1 COX17 BCL2 RAB11A PRELP KRT3 TNFSF10 LAMB2 KCNQ2 WNK1 RBM14 CDC42BPA MAP3K10 SOCS1 RPS3 RIMS1 SORBS1 NMI MALT1 GALNT1 EIF2AK3 RUVBL2 HNF4G TRIP12 MED17 CNTNAP1 MED21 PLP2 TGM3 GATA1 RPS21 DCTN2 OCRL HMGB1 MPO CYP46A1 VPS37B TSSK2 RND2 PIGF HLA-E SLC6A15 MED13 NPBWR1 CACNA1D LTB4R2 MYLK SMARCD2 FSCN2 MYC SCAMP1 DRP2 IFNA4 MAP3K8 PIK3CA OR4F5 MAPK14 RPL3 TPP1 SNRNP200 PRKCD SLC22A16 FOXP2 GATA2 GAP43 UROC1 GNG8 RCVRN TUBGCP6 GMFB NLGN1 SHROOM2 OSTF1 PLPP1 HRH2 IKZF3 PPP2R2A CTNNB1 PTPN11 OPRD1 HSD17B1 UTS2B SRGN HAX1 CBY1 NDUFA13 UBE3A STX10 CD81 PCGF2 RPL7 PITX2 SEC11C VEGFD IFITM1 UBE4B GNAT1 NEUROG3 LYVE1 ADGRG4 UTP4 TIMM50 POLE RGS4 KAT8 EIF2B3 HMGB2 VAV1 NMUR1 MED7 CNR2 NEK6 GABRA4 SUPT5H CLN6 HDAC9 SNU13 DCC ZNF177 COPS5 NOD1 CLN5 PSENEN TGFB1 MED22 REG3A UBE2D3 NPC2 SCN3B GCLC HSF4 PPP2R1A HYAL1 MAP3K20 GAST XIAP COG3 TRIP6 CUX1 SEMA4D TIMM17B HIPK3 TFAM OR51T1 SOS2 TGFB1I1 IFNA7 MKNK2 DYRK2 INTS4 PDK2 PLA2G4E MSH6 PRDX6 GRPR SLC13A2 RRAD MYO3A ZNF235 ELP4 SORCS3 ATP2B2 CHMP1A NACA DUSP16 HTR7 CHST11

Column: 41598_2018_25357_MOESM4_ESM.xlsx-Pathway_database-Unnamed_202
Caption: we queried the induced DE genes in the MSigDB database32. Nine of the top 1**5**  Supplementary table 5
Genes (184): TAPBP GMFG NLRC4 HUWE1 CLN6 DYNC1I1 CCN1 GABRB2 NOLC1 IFNA5 THRAP3 TINAG PCGF6 UXT TOPBP1 KCNQ3 BCL2L13 HRK SOD1 NOD1 DCTN3 DDOST PPIF SURF1 NPBWR2 OPRK1 SCAMP2 HMGB1 PDK3 MADD S100A11 MED8 VPS37C VAV3 ZNF248 EIF4A3 FSCN3 TPR MED20 VPS4A EIF2B4 ATP2C1 HNRNPAB RPL30 GNGT1 EPGN SCN4A MAP3K10 DDX54 KIR2DL1 MTCH1 PIGK PTPN12 TRPV4 TP63 ERCC1 SOS1 COX18 MPP1 ZYX MED23 TSSK3 DSCAM CDC42BPB GCG CC2D1A OR51V1 UTS2R RRAGC PPBP EPC1 MED14 UBE3B STEAP2 GCLC CNTN2 KRT31 NOX5 NMUR2 FRZB CORIN HSD17B12 RAB11FIP2 IFNL1 PTK2B SMAD3 MAP3K5 SLC13A4 IDE MAP3K9 PRG3 UBE2E1 TIMM23 PLA2G5 N4BP2 RND3 UBA1 MTOR MPST NOD2 NKX2-1 TNFSF12 IFNA8 GCLM SRSF12 IKBKB MBL2 GALNT2 SEC61A1 HRH3 UBR3 MYO16 REN OXSR1 BRCA2 NPM1 FLT1 RBM39 HNF1A HIP1 CD84 COL17A1 PRKCE REPS2 NECAB3 COG7 GNB3 SEMA7A PRKACA INTS5 SSH1 PLRG1 IAPP MYO6 RHOA DDX11 WNK2 LAMC1 ZNF189 PIK3CB ENG OXSM HCAR2 TIMM8B LZTR1 RPS14 CACNA1E SLC6A18 GATA3 CXCL1 CITED1 NUAK2 PPP2R2B EBI3 SUMO1 CHRM1 KIF4A NDST1 WNK1 LTA GATA4 NF1 RPS23 SMARCD3 TRNT1 RPL7A HLA-F CWC22 TGIF1 PRLR SPTA1 CD82 CLOCK POLE2 PTGDS SLC10A1 CHST12 GCM1 ADGRF3 TAF8 OR4F6 MSMO1 RPS3A TFB2M

Column: 41598_2018_25357_MOESM4_ESM.xlsx-Pathway_database-Unnamed_203
Caption: we queried the induced DE genes in the MSigDB database32. Nine of the top 1**5**  Supplementary table 5
Genes (181): SLC6A19 RS1 GATA4 CITED2 VPS37D VIL1 PRKACB IL4 MALT1 PTPN14 KRT5 MAP4K1 MAPK1 OXSR1 SET RGN RPS4X PPT1 PLA2G6 DCLK1 RRAS PSAP ERCC4 ENO1 NF2 UBE3C THRB TNFSF14 KIR2DL3 MPP2 RELA EIF4G2 SCN5A CNTNAP1 SCAMP3 RPS3A PIGO MED26 DSCAML1 SOS2 HLA-G ADGRG5 RHOC ERC1 WDFY1 NADK RIGI MYO7A XCL1 SPTAN1 SYNRG OR52A1 HSD17B3 PFDN1 EDNRA SFTPD IFI30 SLC10A2 USH1C RPL31 SLC15A1 FSHR MTERF1 NPFF CERT1 IFNA7 NOSIP NAMPT COX10 DEDD TGM3 TOPORS MED17 FXR1 NELFCD OR4K1 NOTCH2 CNTRL DCX HCAR3 NLRP12 ECM1 CACNA1F CCRL2 GFI1 PDK4 SMARCE1 TBX5 PTN KIF5A TIMM9 SEC61A2 GCGR PTK6 GABRE IFI16 TSSK4 PPP2R3A KCNQ4 CD8B CHST13 IKBKG SMARCB1 WNK3 OTUD5 TRAPPC10 PMF1 STIP1 IFNA2 SPI1 FLT3 SSH2 HLA-B GATA6 GALNT6 TLK1 HSP90B1 BCS1L TLR1 TPD52L1 NPC1 GCLM IFNB1 CHRM3 UBA52 RHAG NOD2 HNRNPF CLOCK GNGT2 PPP1CC HIPK3 PIK3CD BSCL2 CD83 NKX2-5 TRPC4AP PRKCG MEN1 UBE2G1 MED24 ZNF25 ATP5F1A NDUFA13 GPR143 GPAA1 OPRL1 GCNT1 MAB21L1 UBA2 UBR5 MAP3K5 LTB MYC INTS6 RAE1 CXCL10 HTR1A CYB5R3 HRK ZNF202 STAT3 MSRA CDH1 RPS24 NRBP1 LBP DEAF1 EIF2B5 MED21 MDK CORIN TIMM44 PRPF31 PCYT1B VCL HNF1B WNK2 PAICS CPLX1 RRAD

Column: 41598_2018_25357_MOESM4_ESM.xlsx-Pathway_database-Unnamed_204
Caption: we queried the induced DE genes in the MSigDB database32. Nine of the top 1**5**  Supplementary table 5
Genes (185): NELFA UFD1 RPS4Y1 MYO9A ATP5F1B ELANE RRAS2 HNF4A PTEN UBE2G2 ERCC1 CR1 POU2AF1 NPFFR1 NOD1 PPP2R3B RRAGC MAPK1 GRK1 PPP2CA SNAI2 ECT2 VEGFA MEFV FYB1 DEFA1 TMF1 MAP2K3 MED25 NHLH1 RHCG COX11 SEC61B PPM1A DEDD2 TRPC1 DCN TRPS1 PDPK1 CD101 NCOA4 ENPP7 MTHFD1 PAK2 HMGCS1 LONP2 STS NLRP5 ERCC5 CDH13 MED27 KRT6A TLR3 ERN1 IFNA7 GALNT7 SUDS3 PIGS NPM1 RTN3 SLC6A2 HCRT GATA6 GCNT2 HTR1B DSP CPLX2 GNRH1 SPTB CD96 NECAB3 OR52A5 CCK TLK1 SETMAR SKAP1 NOS2 SLC15A2 WNK3 RSF1 WNK4 PAK1 RAB14 PRKCH ALYREF PIK3R1 TAPBP PTK7 XPO1 PCYT2 OPRM1 RPS25 KCNQ5 SSH3 P2RX7 LTBR SLC11A2 NIFK HPGD CHST1 NUDT4 EIF4G2 BUB1 GHRH GCM2 CNTROB MAP1S HSD17B4 PTPN18 DEDD UBE4A PRKAR2A MPP3 RHOH CIZ1 HMGB1 ZNF250 INTS7 FLT3LG THTPA CYCS HSP90B1 PHF1 TRRAP IFNA8 TLK2 PTCH2 SRSF10 TNFSF8 GFI1B SCG5 IGHMBP2 IRF1 ADGRF4 MED23 SMCP MSRB2 EEA1 SCN7A DDB2 RLF OR4K13 ILF2 GABRG2 MT1X CHST14 LCAT NLRP2 SQSTM1 OCA2 CNTRL TCF3 TSSK6 XCL2 KIRREL3 TRADD ITGAL TP53 CD84 KIF5B GPR176 GATAD2A UBA3 COPS5 RANBP2 BDKRB1 GGCX HSPA1B RPA1 P2RY11 FST USH1G PRKACG HOXC5 NAP1L1 WASF1 MED20 COL17A1 MAP4K2 CYFIP1 CACNA1G ZBTB18 MAPK8 NEK11 XIAP

Column: 41598_2018_25357_MOESM4_ESM.xlsx-Pathway_database-Unnamed_205
Caption: we queried the induced DE genes in the MSigDB database32. Nine of the top 1**5**  Supplementary table 5
Genes (180): CRHR1 TCF4 RPAIN XPO1 NCK1 SLC12A1 GCLC WNK4 DEK NDP SOD1 SUMO1 TPD52 GABRR1 MGLL MTF1 TLR4 NFKB1 ELK3 XCR1 TRAF3IP2 FLT4 GDNF NUP107 PIGT OR4K14 DSPP MTHFD2 MCL1 HOXC6 GHRHR IFNAR2 GCNT3 UBE2H GAA MED6 GNRH2 HRH1 USH2A HSD17B7 SCAF11 INTS8 DAD1 NLRP3 HNF4G SRC TRPC3 SLC17A1 COX15 ORAI1 NPM2 TTN SNF8 LECT2 CYP46A1 ERCC2 EDA2R SETX ADGRF5 CNTROB NFE2L1 PAK2 ZNF24 PRPS1 ATP23 UBOX5 TIAM1 IRF2 ESR2 CORIN ZNF254 MAPK8 SEC22A XRCC4 VEGFB NEK2 PPP2CB ATP5F1C MET UBA5 TMED10 KRT1 DDOST ADGRV1 RSF1 ELP1 RRAS LASP1 MAP3K10 SLA2 OXTR U2AF1 TONSL RNF11 TOP2A PTK2B MSRB3 HMOX1 PTGDS NPFFR2 NDC1 HTR1D PRKCI GATAD2A CDH24 TSPO PRKCA NHLH2 ITGAV SEC61G RPS5 PTPN2 RCN1 MED24 MAP7 RPL8 NOX4 PARP1 GABARAPL2 UGT1A1 MAP4K3 CD8B KCNS1 PPARGC1A PIK3R2 EIF5A CPNE1 DEFA1B IK PDE3A SLC6A20 GHRL CHST4 PTPA MAN1A1 WASF2 CCKAR SCN8A HASPIN CD14 HSPA9 MED21 EREG BDKRB2 TSPOAP1 KIF5C RICTOR IFNG HPS4 RHAG OGT EP300 DEFB103A PHF5A PANX1 MST1R PAK1 HCRTR1 ILF3 HSPA1B CLIC1 CHST3 DCT RYR1 CACNA1H TNK1 PPM1B TTF2 NOC4L SRSF12 SCG2 SPTBN1 COG1 RPS26 PDXK GLI1 MED26 STX10 OR52B4 PXK

Column: 41598_2018_25357_MOESM4_ESM.xlsx-Pathway_database-Unnamed_206
Caption: we queried the induced DE genes in the MSigDB database32. Nine of the top 1**5**  Supplementary table 5
Genes (182): DEPP1 MAPT DBT RPS27 NEK4 PPARGC1B MORF4L2 OR4K15 GHSR PDSS1 GGCX RPS19BP1 PRKCZ MTHFD2 RNF4 NOL3 DCLK1 SMARCAD1 MTOR TRIM23 DFFA COX10 TWF2 PRKCE CPNE3 DCX RIPK1 U2AF2 SCO1 SLC12A2 IRF3 PTGES CHST5 RPS6 YWHAB MPL HSD3B1 DERL2 MAP3K20 UBA52 UHMK1 SLC6A3 SLC17A2 TRPC4 RUVBL1 WASF3 GNRHR CR1 PRPS1L1 SEC22B EP300 SNW1 XCL1 HTR1E CACNA1S TRAF5 TIAM2 EPAS1 NFKB2 SOX15 UBE2I GSK3B PAK2 PIGU MTIF2 SOCS5 RPL32 GALR1 NUMA1 RCN2 SCGB1D1 PTPN21 GCM1 HNRNPAB PIK3R3 OR52B6 CAVIN1 LEP IKZF1 NINJ1 NMUR1 EDN1 PPP2R1A NCK2 ATP5F1D TLR6 MCL1 SPTBN2 NDUFB9 COX18 GLI2 UGT2B4 COG2 MAP4K4 MIA3 U2AF1 P2RX1 TRIB3 SUPT4H1 LATS1 F2 XRCC4 ZNF256 ERN1 RRAS2 STAT3 CCKBR VEGFC GAS2 INTS9 ITGB1 MAP3K11 MIF CRIPTO HSPB1 TOR1A MED7 PPP2R5A HOXD13 CD96 PDPK1 MED26 TMSB4Y MAN1A2 BEST1 HPS1 DEFA3 TMED2 NUP133 SDCBP OR2H2 COG1 GHRL ZFP36 IFNK CHST4 DTX1 ELMO1 HCRTR2 CLIC2 PABPC4 PPP3CA CRHR2 IL11 ADGRA1 KCNS2 MED23 PFKFB1 TESMIN TP53 LAT DDX19B PHOX2B SPCS1 GPX1 GATA4 PASK STX16 GCNT4 GCNT1 ING2 NLRP12 IGFALS CD99 UBR1 MED27 RYR2 RPL9 FOSL1 TPT1 ERCC3 HRK CD151 NPS ZNF254 EMP3 PCBP2 CEACAM4 HSPA9 HRH2 RHCG KIFAP3

Column: 41598_2018_25357_MOESM4_ESM.xlsx-Pathway_database-Unnamed_207
Caption: we queried the induced DE genes in the MSigDB database32. Nine of the top 1**5**  Supplementary table 5
Genes (176): ENO1 HRH3 TRPS1 IRF7 NFKBIA PARD3 PPP2R5B MAP4K5 ERCC4 CDHR2 HSPD1 WASL P2RX2 MVP NDC1 MOAP1 KCNS3 ATP5F1E TP53BP2 EPC1 PRPS2 LGALS3BP IKZF3 DFFB SPCS2 CSF1R STX5 RNF5 TTF2 PCBD1 TFAP2B F2R RYR3 GALR2 HSD3B2 GHRL ADGRA2 ZNF281 PRKD1 DCTN2 TRPC5 ERN2 TMSB4X RIPK2 MUSK MTHFR ORM1 NF1 THEM4 MEIS2 UBE2I GATA6 CRHR1 ING4 NMUR2 PPP1R13L SLC12A3 CLIC3 DVL1 MED29 XRCC5 IGFBP1 PHTF1 OR4K17 GTPBP4 TRIM22 RPS29 RPLP0 NEK6 MMRN1 PPP3CB MED26 NDN KISS1 SLC6A5 NUP160 GFI1 NPSR1 VPS4A GCNT3 COX11 MTIF3 COG2 DEAF1 VANGL2 GHSR PELI1 PRKCZ NGFR GEMIN2 DCN LATS2 CHST7 LAT2 SEC22C HSPB1 SCUBE1 MAN1B1 PTPN22 PGK1 HEBP1 IGF1 SOD2 OR52D1 MED27 TNF IL15 RUVBL2 COG3 GPBAR1 RDH14 TRAF6 MARK2 PFKFB2 ITGB2 SOX30 PPP2R1B CHST5 CPA1 HPS4 CEACAM5 HOXC5 PXN ERG28 PTGES3 RPS7 BET1 MIF PDSS2 GLRX2 MPG ENSA DHPS ZNF26 SCGB1D2 DRC4 UBR2 HTR1F NINJ2 PIN1 GRHPR NOL4 DIS3 SEMA3A SLC17A3 XCR1 UBA6 TLR7 FOXO4 HSBP1 GLIS1 UBTF SMARCAL1 VWF HSP90B1 UBE2K ERC1 CACNA2D1 SEH1L IPO5 MAP3K13 NUSAP1 UHRF2 TP53 PAIP1 CPNE6 PIGV SUDS3 DEFA4 RSF1 SP2 SPTBN4 EEF1D CCL1 SUPT5H CD160

Column: 41598_2018_25357_MOESM4_ESM.xlsx-Pathway_database-Unnamed_208
Caption: we queried the induced DE genes in the MSigDB database32. Nine of the top 1**5**  Supplementary table 5
Genes (176): HTR1A HSF4 F2RL3 CHST7 TRPM1 SCUBE3 HSD3B7 UPF1 GEMIN4 KCNV1 LAX1 PRKD3 TLR8 PELI2 CD163 HSD17B3 ZNF675 VCP GHSR TYR PRSS21 TPX2 RAD51 PDCD4 PGK2 ORM2 OR52E2 CPA2 ITGB5 STAU1 HOXC6 MPO NPW PPP2R5D MOAP1 SPINK5 NKX3-1 HRH1 UPF2 GLIS2 CLN3 ENPP7 GALR3 P2RX3 MAS1 NAT8 GCM2 WHRN DCT NOD2 MED30 DCTN3 COX15 RETSAT MAN1C1 COG3 MAPK12 XRCC6 SLC12A4 NOL6 PTPN3 HSPD1 RNF7 PPP3CC RUVBL1 KLHL20 SPA17 COG4 GCNT4 WDR1 NQO1 TMSB4Y SEMA3E RTCA NIM1K HTATIP2 SCRG1 MVK IK LGALS7 WIPF1 SLC17A4 NDUFS4 SUMO1 SMARCB1 TNFSF14 LCK CRHR2 HSPA1B CACNB1 RPL34 IGF2 INHBA GIP MED27 MTRF1 RPS8 DEFA5 OR4K2 RPLP1 PEMT GPER1 PA2G4 MEN1 MPHOSPH10 CEACAM6 PQBP1 WNK1 PIGY ETS1 SLC10A6 ERCC6 TBX2 GFI1B CHUK SLC6A6 MAP3K2 CRTAM UBR4 NF1 TRAF7 SCN11A UBA7 ERCC2 ADGRA3 SPCS3 ATP5PB GRIA1 DVL2 SOX12 PCMT1 IPO7 SEC23IP CCL11 PYGB DMD TIAM1 TGFB1 TMPO IKZF4 ZNF345 BET1L TRIM24 HTR2A ERC1 GYPC TP63 IL17A ZNF263 DIABLO OSM RPL17 PITX2 UPF3B CSF2RA PTGS1 PAIP2 EEF1E1 PFKL NLGN1 CD99 FOXP3 GML CEACAM4 PLCG1 NKX2-2 PPP2R2A RIPK3 SYNE1 NUP205 EPN1 UBE2L3 DGCR8 MTRR ITGA2 RPS3

Column: 41598_2018_25357_MOESM4_ESM.xlsx-Pathway_database-Unnamed_209
Caption: we queried the induced DE genes in the MSigDB database32. Nine of the top 1**5**  Supplementary table 5
Genes (172): THRAP3 TLR9 NOS2 SPAG1 NR5A1 PELI3 NFATC3 FRK WNK2 CCL13 YWHAZ SOX18 USP33 NF1 CIAO1 OSMR NOL8 TMPRSS3 PPP2R3B HOXD13 VPS45 GIPR HTR1B UBE2A HSPG2 RPS3A ERGIC1 UBE2N HRH2 SLC12A7 MRTFB TIAM2 PFKM TRIB1 RANBP9 NELFA CSF2RB ERCC3 YY1 MBNL1 OR52E4 TCAIM P2RY11 LCK MYLK MRE11 IL17B MED4 LGALS8 PAIP2B TNPO1 PPP2R5E FABP3 NCF1 OR4K5 HTATIP2 NPY SEMA4A MAP3K4 ZBTB16 HTR2B RPLP2 PAFAH1B1 RUVBL1 EPC1 SLC6A7 BFAR TRPM2 PEX7 FADD ITGB7 CHST8 CSF1R DGUOK GGCX VCP DNAI2 EREG CEACAM5 ESS2 GEMIN5 ATP5MC1 MTX2 IL12A PRPF6 NCOA6 SUPT4H1 ILF2 SCUBE1 KPNA2 HSD3B1 TP73 CACNB2 CEACAM8 SLC17A5 ZNF264 CRYAA CLOCK RUVBL2 MPO PDS5A GPR132 GHRL PICK1 DCX RPS9 YKT6 GLA SRP14 PML ITGA2B VHL PSEN1 ISG20 GLP1R RINT1 GDF10 NLK GLIS3 MED31 NOP58 HSPA9 PPP3R1 TRAT1 P2RX4 NMUR1 SEC62 DEFA6 SMC1A COG4 ERCC1 MED6 GMPR IRF2 HTT KCNV2 CD164 RPS6KA2 LDB3 PRKG1 COG5 PTPN4 SLC11A1 RIPK4 COX18 TRIM28 RPS27 CDHR2 MTCH1 GFAP RARRES2 HAT1 GAP43 DNAJA2 CPA3 PLP2 PLAG1 MAPK15 TBX3 ZNF350 MAN2A1 TBCC PYGL GRIA2 NUP214 NLGN1 EGF SCN1B ST6GAL1 SYNRG ADGRG6 DVL3

Column: 41598_2018_25357_MOESM4_ESM.xlsx-Pathway_database-Unnamed_210
Caption: we queried the induced DE genes in the MSigDB database32. Nine of the top 1**5**  Supplementary table 5
Genes (170): MX1 SCN2A TLR1 OR4L1 SLC12A1 DEFB1 TRIM32 HSPB1 RDH11 ZNF143 NME1 FSCN1 PMPCA NDRG1 ERC1 ITGA3 CEACAM4 FAF1 IL12B PSG9 ZEB1 PRKG2 LIPE TRIB2 CACNB3 PTPN5 SLC12A9 PGS1 ERF TOMM20 RPS6KA4 WNK3 PAGE1 CCL15 KPTN IL17C XPO6 IAPP MED7 ERGIC2 SEC63 COG6 REPS2 MLLT6 GCG HTATSF1 GLRA1 CMPK1 PREX1 RPS29 PAM HCK IDH1 CSF2RA CIB1 LIMA1 HTR4 VCP ROCK1 RPS5 SLC17A7 MUL1 TBCD GLRX2 GDF11 DHX15 GNA12 NOLC1 TRPV1 GATB SRP19 UBE2V2 SUPT5H ADGRG7 TNFRSF1A MANEA SEMA4D ZNF266 HSBP1 TRIM13 NPC1 CPB2 NCF2 UBE2B BMPR1A NPY1R PIK3C3 NMUR2 HTR1D ZNF148 CEACAM6 GRIK1 GEMIN6 N4BP2 DCAF1 MRPL10 TCEAL1 SMG6 GPR17 MTCH1 PRRX1 NF2 FABP6 ITK MAD1L1 ERCC2 NFATC4 PLAGL2 ATP5MC2 COG5 SOX21 IRF4 RNF139 PDS5B CD19 HSD3B2 CELSR1 PIF1 POM121 PIK3R1 IVNS1ABP TAPBP OR52E6 MCAM SPAG11B MED4 MAPK3 CPA1 PDGFA TPD52L1 SDF2 PFKP MAP3K5 GLCE LCP2 HTT DGCR2 DPF1 ILF3 PYGM CHST9 PPP2R5A CSF3R P2RX5 SLC6A9 GNL3 TRAF6 MED6 ERCC5 DNALI1 NRAS CPED1 ZNF396 OAZ1 RUVBL2 HRH3 DDB2 GHSR VAV1 EGFR NUP98 DYRK1A VPS4B TMX1 PPP3R2 GLP1R RPS10 GMEB2 DDX1 CRYAB

Column: 41598_2018_25357_MOESM4_ESM.xlsx-Pathway_database-Unnamed_211
Caption: we queried the induced DE genes in the MSigDB database32. Nine of the top 1**5**  Supplementary table 5
Genes (174): MMS19 ERCC1 HTR1E PHYH CSF2RB IRF7 FTH1 RIMS1 TLR3 GLRX2 HSPD1 NOM1 LOXL2 DEFB103A ITPR2 NDUFA12 WRNIP1 PFKFB1 PDGFB TRIB3 PIM1 MAP3K6 IER3 DDOST SEMA5A CNOT7 MAPK4 MRPL12 TBCE ERCC3 GLP2R GRIK2 MX1 FARP2 RDH12 CEACAM7 GHR CSN2 NPY2R NDUFA13 TOMM22 MAD2L1 VAV2 GLYCTK MED7 CHUK NTRK1 DPM1 NPC2 NME1 FABP7 RAE1 SKIC2 MEIS2 CFTR ZNF473 TAS2R16 PSMC3 COG7 CPZ GRM7 DPF2 NME2 NFE2L1 SELENOS ZNF267 PTPN6 JAZF1 ATP5MC3 ITGA5 OR52E8 UBE3A GCGR TRPV5 IL13RA2 DYRK3 CEACAM5 IL17A CSPG4 CA5A KRT19 NADK PARP4 DGCR6 ING2 DHX16 ERGIC3 ID1 HSP90B1 LDB1 SLC12A2 UBE2C XPO7 GEMIN7 HSF2 TCF25 CACNB4 SAP18 NUP42 HRH4 TBX2 ERN2 PPM1B HCLS1 SLC20A1 RPL10 PREX2 DDX41 SPAG4 LLGL1 TRIP11 PIK3CB SECTM1 SOX30 ZNF423 PPP2R5B MCFD2 ZFPM2 GLI1 TRIM23 MYO18A PHKA1 SCN2B WNK4 P2RX7 OR4M1 BMPR2 CD1B PSMG1 GPR18 GSC2 PIK3R4 IL18 TENT4A RPS6 IAPP NOVA1 ZNF281 RPL35 P2RX6 ADGRD1 PPP5C COG6 CIDEA TPR S100A1 GNAQ EREG CPA2 NNAT MMUT SMUG1 PNPLA8 MLXIPL TNFRSF8 CCL17 IDI1 ROCK2 XRN2 TARBP2 OCA2 TRADD HTR5A PRKX SRP54 POU1F1 SLC7A1 EGR1 MED6 TRIM38 GLMN WSB1 SLC13A2 RPS6KA5

Column: 41598_2018_25357_MOESM4_ESM.xlsx-Pathway_database-Unnamed_212
Caption: we queried the induced DE genes in the MSigDB database32. Nine of the top 1**5**  Supplementary table 5
Genes (172): SLC20A2 GDF10 TGOLN2 GSN TRIP13 ERN1 POU2F1 DPM2 SEMA3E INO80 HTATIP2 TBX3 GPR135 EBP ZNF146 PTPN7 DYRK1B GNA11 RPS11 SEMA6A NME2 CREBBP MAPK6 TSC1 NPBWR1 MGAT1 P2RX7 FASLG PI4K2A CIRSR SET NFKB1 TLR4 SCN4A GHRHR SRP68 OXER1 TCHP UBE2D1 SP1 HTR1A SPAG6 GPR4 SLC13A4 TRPV6 GEMIN8 DHCR24 CHRM1 MNX1 NPM1 PCTP IL17B COG8 SAP30 TERF2 NOP10 YWHAH ESR2 ITPR3 RETSAT RPL35A MNAT1 MYL10 OR4M2 CCL18 PFKFB3 CA5B SOD1 IL1B COG7 MAPRE1 MED7 GNA12 ZNF593 PIN1 FZD3 HSPA13 HTR6 XRCC5 PIM2 PGLYRP1 RPS14 LTBP2 LIG1 IL15 PHKA2 BNIP1 NEK11 HDAC10 NOG PSMC5 GP1BA SMARCA1 KRT20 SLC7A10 PRKACB CACNG1 TRIM23 PGGT1B IRF8 PPP2R5C DDX19B POMT1 CSPG5 CSF3R TRAF3 PRKACA S1PR2 GTF2B PRKAR1A ITGAL MEN1 CD1C GMFB UBE4A NPY5R RPN1 TRNT1 S100A12 DEFB103B MYO18A RPS7 CNTRL EGR4 GLI2 ROR1 ERCC4 NAE1 IDI2 HTR1F ID2 MEIS2 SLC12A4 PTGES MAP3K20 ERP29 NDUFA9 ATP5PF OR52H1 CPA3 MAP3K7 DHX38 TNFSF13 PDGFC CEACAM6 JUN GMDS NDUFA6 TOMM34 MRPL23 NUSAP1 NME4 IFI16 RANBP2 FAF1 PBRM1 GRIK4 PAX8 CEACAM8 ZNF273 TRIO VAV3 SLC25A1 LMNB1 WWP1 CLASP1 IER3 TCF12 PKMYT1 HSF2BP WHRN ZNF350

Column: 41598_2018_25357_MOESM4_ESM.xlsx-Pathway_database-Unnamed_213
Caption: we queried the induced DE genes in the MSigDB database32. Nine of the top 1**5**  Supplementary table 5
Genes (171): MNX1 ZDHHC17 ERCC5 CLCF1 OR52I1 ERP44 GTF2E1 RPS12 SPAG9 CEACAM7 CCL19 GHRL TCF7 MAX PRKAR2B HTR2A NAPG PCBP4 RPL36 BNIP2 DKK3 IFI16 SCN4B PRP4K NTS KAT5 GNA12 ATP5PO HDAC11 RPN2 HTR4 ZNF274 ID3 GFI1 NAIP GNA15 JAZF1 TNK2 CABLES1 TSC2 PHKG2 NDUFS1 HTT GMPS FER PIGA CD1D UQCRC1 SCARB1 ERN2 NRBP1 GPR139 PINK1 LIG3 KRT3 GLIS1 SLC7A11 PRKACB OR4N2 SEMA6D RPE SF1 RPS3A COIL MPZL2 MAPK8 SEMA3F HTR1B CSGALNACT1 KEAP1 TRAIP PTPN9 SMARCA5 TONSL ZBTB16 SLC22A1 DHX8 GDF15 PHC2 PTGDR2 SRP72 NME5 LTBP4 MAP3K9 NFRKB MGAT2 VCL NOP14 GP9 NPBWR2 COG8 ITGAM DEFB104A XRCC6 FCMR P2RY1 POU2F2 GMFG IL16 PLCG2 PPOX NAE1 MRTFB CELSR1 SLC25A15 SP2 PGLYRP2 SMTN UBE2D2 SKIC2 TCEAL1 MEN1 MED8 PRKCD PI4KA DYRK2 IFI6 HSF4 TNNC1 GAB1 TLR6 NDUFB4 CITED1 IL17C EHF MAOA HTR7 PPP2R5D SLC12A5 SCAF11 ERCC6 ZFP36 TRIP4 ROR2 TMED10 GRIN2A CACNG2 S100A13 CHRM2 ESS2 SLC14A1 OXSM INPP4B CTLA4 TSPAN6 IL2 CTNS CPB2 DPM3 ZNF185 UBE4B PURA DDX23 MRPL40 RPS8 IRF8 TERF2IP GYPC ESRRG TRIM27 PDGFRA NEK2 ECE2 NPAS1 SCG2 PDPN PTGS1 PDGFA NOP2 PKN1 CSPG4

Column: 41598_2018_25357_MOESM4_ESM.xlsx-Pathway_database-Unnamed_214
Caption: we queried the induced DE genes in the MSigDB database32. Nine of the top 1**5**  Supplementary table 5
Genes (168): GPR143 NEK4 TNNI3 EBI3 SLC14A2 DGCR2 COIL CCL2 NTSR1 CADPS BLOC1S6 PXMP4 PDS5B HDAC6 GYS2 GHSR EXOC5 PPP2CA MAP4K1 COPA FGD1 CEACAM8 SEMA7A MRPL40 CSPG5 NPAS2 GPR55 SMAD3 RPIA NFX1 LILRB2 ATP6V1B1 PDGFB MRPL12 SCP2 EDA NAIP CPZ TP53 CXCL8 SEMG1 UBE2D3 SLC22A11 POU3F1 EI24 MCM10 PKN1 MLLT6 PTK2B TGFB1 TSSK2 NUDT4 MRPL41 SECTM1 PIGB RSF1 GLIS2 S100A4 MAPK1 UBR3 CHRM3 OR52I2 SETX IFI6 CLDN14 ESPL1 ZFYVE16 MGAT3 GDF5 NDUFS2 UQCRH HTATIP2 DKKL1 MAPKAPK2 PABPC4 GRIN2B OPA1 SP4 SORBS2 CX3CR1 GNAQ P2RY10 TLR7 IL26 TRRAP TCF25 GAS6 OR4N4 DSN1 SLC7A2 CACNG4 EREG NOP2 SRP9 WAS PITPNA NOTCH2 IRF9 GPR68 ID4 IL17A COPS2 SF3A1 SLC35G2 PRL MT-ND1 CITED2 HTR1D KIF11 MED9 IL17F PLCB2 LUM GTF2E2 UBE2N RPL36A KDM5A JMJD1C RPS6KA1 BNIP3 PTPRA SLC12A6 RSAD2 ZNF28 LRPPRC UBA52 ZNF22 PURB DICER1 INPP5E CELSR3 IFNA2 PDGFRB NCR1 SMARCA1 PI4KB CSGALNACT2 PRKACG HTT HTR2B SMARCAL1 NME6 IER3 UNC13B ITGAV CTSA PRKCD RTCA FAM3D SPAM1 SCN5A SPO11 TUSC3 PRICKLE1 DDX25 MRTFB GPAA1 GNA13 GFI1B PGLYRP3 PPP2R5E KRT9 PI4K2A TOPORS ETF1 NPFF DEFB104B CD200

Column: 41598_2018_25357_MOESM4_ESM.xlsx-Pathway_database-Unnamed_215
Caption: we queried the induced DE genes in the MSigDB database32. Nine of the top 1**5**  Supplementary table 5
Genes (164): NPTN SERINC1 MCM2 RAB14 PIGC MAP4K5 GNA14 UBQLN4 LANCL1 GPX3 CTLA4 RARA UBE2D4 COPB1 TSG101 NOX4 PLCE1 WASF1 COPS8 SCAF11 NCR1 SLC15A1 NLRC4 FAS VAV1 DYNC1I1 ZFYVE9 ZNF282 GNB3 RPS6KA2 CCL20 H1-7 GLI1 CSK SH3GL2 UTP11 NDUFS3 IRAG2 SPI1 LYZ SMARCA5 TLR8 GPR143 TNNT2 HTATSF1 PSEN1 KIF15 PDGFRA ERN1 SDC1 P2RY11 EZH2 SLC12A7 SLC7A3 TGIF1 UBR5 INPP5J PGLYRP4 PRKRA SORBS3 PAH ATP7A EFNA5 MSX1 CD226 JUN DIRAS3 COPA NDUFA1 CUBN MTF1 SCN7A KMT2A RTN1 TP63 GPR65 GRK1 SGK2 SEMG2 GLIS3 MMS19 BNIP3L IFI16 PITPNC1 S100A7 IFNK HTR3B IL18BP GJB5 FGD2 LRRFIP1 DLG1 PIGA CALR KIF20B PI4KA JMY MGAT4A MARK1 IAPP PPP2CB TSSK3 PTPRB HTR1E PFDN1 IL3 F2 HIPK3 EIF2B5 PLOD1 NOP56 IFNA2 TERF2 DEFB105A NDUFS4 ITGAX NUP107 IL17C NDUFA13 LASP1 PRLR POU3F2 MRPL42 PRIM1 NPHP3 PF4 IFNB1 ECM1 PTK6 NTSR2 GDF9 SUMO1 CHRM4 CLCF1 ADGRD2 DDX6 CLN3 CELSR1 PKN2 CXADR OR4N5 OPTN TP53 UBE2V1 GTF2F1 SPANXA1 MDM2 PRKCA NR4A3 MEF2A CEPT1 SLC22A13 DGCR6 DRC4 SNRNP200 ERF SMG1 CREBBP SF3A2 NEK6 TMEM43 OR52J3 CADM1 TGFB2

Column: 41598_2018_25357_MOESM4_ESM.xlsx-Pathway_database-Unnamed_216
Caption: we queried the induced DE genes in the MSigDB database32. Nine of the top 1**5**  Supplementary table 5
Genes (167): SPIB UBE2E1 RTN4 ITGB1 KIN IL36G RPS6KA3 NIM1K SERPINA1 SH2D3A TERF2IP PITPNM1 OR4P4 TP73 IL18 RAB5B POU3F3 COQ7 WASF2 GP1BA SLC13A1 THY1 SMG5 MAGEE1 IFI6 ERN2 CALU FFAR4 ECT2 TAPBP CHL1 KCNIP3 NDUFS3 GTF2F2 SDC2 GPR17 PLA2G2D NPM1 PIM2 COPB1 SERINC2 PIGB PKN3 BPI LGR5 GNA15 DHX15 SCAF11 NDUFA11 MLLT1 KIF18A IGSF1 ATP7B EFNB3 POLG2 PDGFRB NOP58 GRM1 VAV3 TRAPPC4 SMARCAL1 OR52K1 MGAT4B IL19 NLRP3 MBIP LST1 RPS13 SPATA4 PRKCB VAPA NDUFS4 SIAH1 ZNF285 TIMELESS SLC7A5 SRPRA EIF5A PAFAH1B1 NDUFS8 PSMB8 NDUFA13 GRM7 UBP1 SLU7 COPB2 MXD4 RBFOX2 LSP1 NRP1 VWC2 PMAIP1 GCG LATS1 JUNB PRIM2 CSNK1A1 DIS3 SUPV3L1 CLOCK PXK GRM8 HASPIN HTR4 PF4V1 IFT57 TSSK4 FGFBP1 MCM3 GEM PTPRC GLI2 ID4 DYNC1LI2 IFNB1 CLN6 TLR9 SLC22A14 S100A8 TPR NUP133 MRPL51 UFD1 NPTN PI4KB PROS1 NPTX1 BORCS8 MARK2 SCN9A GLI1 IARS1 GPR68 CX3CR1 DHCR24 CD24 GLMN HS3ST5 MYBPC3 DLG4 CELSR3 MNAT1 SF3A3 CHRM5 FLNA CYTH1 F2R PPP2R1A SCO1 PSEN2 SLC15A2 HTR1F DEFB105B CCL22 USO1 INPP5K MYO6 CXCR2 TOP2A FGD4 P2RY13 CSGALNACT1 PAICS CADM3 PIGF MACROH2A1 SPAG4

Column: 41598_2018_25357_MOESM4_ESM.xlsx-Pathway_database-Unnamed_217
Caption: we queried the induced DE genes in the MSigDB database32. Nine of the top 1**5**  Supplementary table 5
Genes (166): SMAD2 GSK3B PRKCG CXADR EDA2R RAF1 GTF2H1 CXCR3 ADGRG1 RAP1GAP IFT57 HTR2A S100A9 ESR2 PPP2R1B NCALD CD247 IL1RN SF3B3 NPAS2 PIK3C2A MATN1 DKC1 PLPP1 TRAK1 CYTH2 SCNN1B MCM4 GLIS1 SLC16A1 SYCP1 FOSB COPB2 MACROH2A2 CAMLG SPO11 FADD VOPP1 IL7 PGF MNAT1 CHRNA1 SDC3 DLL3 NEDD4L ELANE UTF1 TIMP1 EMC8 PRPSAP1 DEFB106A OR4Q3 TNFRSF1A NRP2 SEPSECS SQSTM1 UGT1A1 FOS SLC22A2 PIGG KLHDC3 ITGB2 GFRA2 INPPL1 NMI CLPX PRKACA HUWE1 TGFB1 RTN4R PITPNM3 GRM2 LHCGR ZNF286A ICMT DLG4 PAIP1 SERPINA7 IFNA2 TPP1 SNRNP200 PLK3 SLC7A6 FAF1 P2RY14 PLA2G2E GNAI1 SERINC5 CEPT1 NDUFS3 OR52K2 CNBP CCL23 PTAFR SMG6 CALCRL HTR5A DHX8 WASL FGD5 MRPL52 POU3F4 YWHAB SCUBE1 LYST RBM14 PIN1 RPS6KA5 IGF1R SH2D3C GFI1B CSGALNACT2 GP9 NLK P3H4 SIAH2 NF1 MGAT4C TSSK6 MYH6 TRIM23 LTB4R ATP5IF1 EGF POP1 MARK4 COPE UBE2E2 NUP160 TLR7 TPM1 ELP1 NDUFA13 PXMP4 IL18BP MAP3K20 PLEKHO2 BRS3 GLI2 MNX1 ETS1 VAMP4 OPN1LW PTPRD NPTX1 CHRM1 CSNK1D TGM3 PDIA3 GPRC6A NRP1 SRPRB PIGC JUND MDFI SPRR1A GUK1 NR2C2 BORCS8-MEF2B SLC13A2 NDUFS7 GPX1 KIF20A KDM5A MYBBP1A DYNLL1

Column: 41598_2018_25357_MOESM4_ESM.xlsx-Pathway_database-Unnamed_218
Caption: we queried the induced DE genes in the MSigDB database32. Nine of the top 1**5**  Supplementary table 5
Genes (167): MRPL12 NPY IKBKB IGFBP3 NTRK1 NOD1 DLX2 SFSWAP NOD2 PTPA CD28 GTF2H4 GSC2 KLHL7 DYNLL2 NDUFA2 PIGH VGLL1 MATN3 ATXN1 SCNN1D YWHAE PKMYT1 OPN1MW PIAS1 SDC4 IGF1R SCUBE3 DLK1 TPM2 TRAM1 FOXC1 NDUFS8 NME1 MGAT5 TTN MYH7 GRM3 DEFB106B GLIS3 TIPIN CILK1 GNAI2 SHC1 TNFRSF8 DMAP1 QSOX1 ZNF287 SMG7 MYC IL1A HTR2B CXCR4 UBE2E3 KAT2A UGT2B4 GPI MRPL55 BSCL2 GHRL SLC7A7 CSNK1E PRPSAP2 PLA2G7 RELA PDIA4 MEF2C KDM5B PPP2R5D DIS3 SRCAP GTPBP4 GSS CHRM2 POP4 FOSB CXCR2 IDE SPRR2A ZAP70 TLR8 TPPP SSR1 GRK5 SLC22A3 NEFL PIK3C3 PRKAR2B CSK RYR1 F2 POU4F1 EDN1 SPRR1B FAM3B FAF1 PAIP2 P2RY2 CHL1 MNT FYRD1 RET COG2 SFN GYG2 PPBP NPM1 INHA IKZF3 HAP1 IL2 SLIT1 CANX MDFIC LPAR2 VWC2 HTR6 TAPBP CALY VAPB KIF22 CPSF1 GLMN CYTH3 PTPRE COPE PIGF KDSR MCM5 SERBP1 OR4S1 PLK4 FGD6 NFKB1 PRKX OR52L1 LTF CHRNA2 ITGB3 PTK2B ESRRG EGFL7 CCL24 ELF1 RAPGEF3 TGIF1 COPG1 SMAD4 SLC13A3 MAP1A SGMS1 MAST1 NF1 GHRH S100B IFNB1 NUP205 RPS14 NR2E1 NUP62 TSC2 THTPA PKD2 SLC16A2 RPS6KB2 ADGRG2 LIMA1

Column: 41598_2018_25357_MOESM4_ESM.xlsx-Pathway_database-Unnamed_219
Caption: we queried the induced DE genes in the MSigDB database32. Nine of the top 1**5**  Supplementary table 5
Genes (161): LBR PRKCSH CAPRIN2 PIGG FCMR SEH1L ADGRV1 GTF2I RPS15 PEX1 DEFB107A IGFALS GRM4 S100G FOXD3 SSR2 MNAT1 DKC1 SLC16A4 SLC22A4 TWF2 CXCR3 PIK3CA YAF2 SHISA5 IKZF3 PRDX5 OR4S2 MNX1 SPRR2B S100A1 ZNF443 SLC7A8 GYPC SLIT2 MAP1B P2RY4 LY75 MEF2D COPG2 RELB PSMA1 TYR POU3F2 UHRF2 IL4 MLEC TGM3 GRIA1 NLRC4 HAUS2 POU4F2 PIAS2 CCL25 COG3 NNT DMBX1 TRERF1 LIMK1 RAB11FIP5 CHRM3 ICMT NR6A1 DDX19B SREBF1 PSAP PPP6R3 TOP2A ETF1 NQO1 TLE1 CXCR5 PLAGL1 PMVK FGF13 CSNK1A1 KAT6A NUP214 TRIP6 EGR2 UBE2F IKBIP KIF23 CHRNA3 RIPK4 CSNK1G2 GLI1 DLX5 MYCN PTPN1 INHBA HTR7 SFRP1 FOSL1 SPRR2A SH3BGR OR52M1 NUAK2 TNFAIP1 IL1B NOD2 KHDRBS1 TIMELESS GNPAT RAPGEF4 SMARCA2 CAPRIN1 TENM1 NSF LPAR3 PTPRF SCNN1G IGFBP3 BSND EDF1 MCM6 TPM3 SLC13A5 ITPK1 WLS GMEB2 MRPS10 WTAP ELF4 GNAI3 GTF2H1 IFT57 OPN1MW2 PLP2 MYH9 TDG ZNF3 NME2 HTR2C COPG1 PTPN5 IL20 PIGK GHRHR TNFSF13 MBL2 SF1 ATXN10 DLL3 MTF1 EEF1D PAIP2B KPNA1 NRCAM SNAP23 FABP3 RPS6KC1 COXFA4 FAM3D CPSF3 NFKB1 MAST2 CHRM1 GRP CD300C SGMS2

Column: 41598_2018_25357_MOESM4_ESM.xlsx-Pathway_database-Unnamed_220
Caption: we queried the induced DE genes in the MSigDB database32. Nine of the top 1**5**  Supplementary table 5
Genes (162): RAE1 PIGO RAPGEFL1 BST1 GHRL CARD11 ILF2 KNL1 DLX6 PLSCR1 GYS2 IFNL1 HAT1 EED CHRM2 PTPN7 RYK SF3A3 ICAM1 S100P GLI2 NRGN CCL3 MATK SIK1 ATXN2 MAP1S IKBIP GRIA2 DMC1 SSR3 FOXN3 SLIT3 THTPA MOGS PTPN2 PLK1 ITPR2 COPS2 OR52N1 PRL SFRP4 IGF1R CSNK1G3 ZNF30 PIAS3 UNC13B MYF5 SREBF2 LY86 CXCR6 KIF15 SLC16A6 CD33 NDUFA6 LCAT FOSL2 MXD4 SLC7A9 MCM7 UBE2G1 TPM4 EZH2 FCGR1A SGPL1 SEC61B PIK3CB PIGH HDAC6 FARP2 PSMA2 GTF2H4 SNAPIN GTF3A KPNA2 MEP1A OR4X1 RPS15A MYOC DDX25 MOAP1 NLRP2 PROS1 GPX1 IL21 SLC14A1 PTPA ZDHHC13 ROCK1 TMSB4Y TRNT1 IL1RN COPG2 KAT6B NOS1 SMARCA4 NUP98 NOX4 PNKP DLX2 GRSF1 TRIM28 HTR4 MRPS11 VPS4A DMD PANX1 PRKD3 DEFB107B YY1 OXSR1 EGR3 TNFRSF14 CSNK1D RFXAP S100A7 PRF1 CHRM4 MET TIMP1 TEP1 IKBKG SLC22A6 SKAP2 SPRR2B CHRNA4 SGSH NR1I2 ELK1 INHBB OPRM1 NME4 TRIM23 UPF2 NSRP1 OPN1SW FABP6 LLGL1 PTPRG P2RY6 LPAR4 PDSS1 KIF26A XPO1 NR2E3 GRPR COG7 PTN GRM5 IK NLRC4 GNAL PEX10 INTS11 POU4F3 ADGRG1 MACROH2A1 FGF2 EEF1E1 CXCR4 TNK2 MSC
